Source: Rummagene, which extracts columns of genes from supplementary tables. Genes are given as human symbols even where the study used another organism, and not in the table's order.

Genes (60): GPX2 AHCYL1 TCN2 COMT GLRX DNMT3A GSTA2 RFC1 GSTP1 GSTA3 MTHFR MAT2A GSTK1 CBS GSTM4 MGMT GPX3 GSTT2 TRDMT1 GPX6 MTHFD2 MTR MAT1A MTHFS OGG1 GSTO1 GSTM2 GSTZ1 CTH SOD3 FOLR2 GSTA1 GNMT MGST1 DNMT3B NOS2 NOS3 MTHFD1 GPX5 DNMT3L FOLR1 GPX4 TYMS GCLC GCLM SOD2 SHMT1 GSS SOD1 BHMT GSTA4 GSR DNMT1 GSTM5 GSTM3 BHMT2 CAT DHFR MAT2B MTRR
Column: v1.xml-Table_3-GeneSymbol

Paper: PMC3523122
